Paper: PMC7054321
Gene lists read by software from the paper's tables and supplementary files (Rummagene). Names were converted to human gene symbols, whatever the organism studied; row order is not kept.

Column: 41598_2020_Article_60791.nxml--Abnormally_expressed_genes
Caption: used the ridge, Lasso and adaptive Lasso logistic regression. The ridge logistic regression showed 8,02**4**  Genes selected with adaptive Lasso logistic regression after FDR penalty whose abnormal expression was associated with invasion in bladder cancer together with their estimated coefficients, odds ratios and p valuesSPTSSAATAT1CABP4CCNKCIR1DPP9FANCLICOSLGJOSD1MED30NADSYN1NCOA3LINC00173NKIRAS1NUDT16P1PDRG1POLR1DPSORS1C2RETSATRPL23AP7SETMARSLC14A1SLC39A4ZSCAN2
Genes (21): NADSYN1, SETMAR, MED30, ATAT1, SLC14A1, PSORS1C2, SLC39A4, DPP9, SPTSSA, CABP4, CIRSR, ICOSLG, NCOA3, RETSAT, JOSD1, PDRG1, FANCL, NKIRAS1, CCNK, POLR1D, ZSCAN2
